Paper: PMC5752237
Gene lists read by software from the paper's tables and supplementary files (Rummagene). Names were converted to human gene symbols, whatever the organism studied; row order is not kept.

Column: ijmm-41-02-0783.nxml--Gene
Caption: using the 2−ΔΔCq method (22). The primers used in this study are listed in **Table I**  List of primers used in the present studyOCT4SOX2SOX1SOX3MSI1TUJ1NESTINGAPDH
Genes (6): POU5F1 SOX1 MSI1 SOX2 SOX3 GAPDH
